Paper: PMC9431724
Source: Rummagene, which extracts columns of genes from supplementary tables. Genes are given as human symbols even where the study used another organism, and not in the table's order.

Column: jciinsight-7-158428-s044.xlsx-Filtered-Gene_name
Caption: Supplemental table 1
Genes (68): TOP2A, SULT1B1, DHRS7, TUBB3, AIFM1, KIFC1, AKR1C1, TYMS, CTNNB1, SUZ12, SPEN, CTNND1, CDH2, PGS1, HHIP, PISD, NDUFA13, NDUFA8, CCN1, GNPAT, MRM3, JUP, PBK, DLD, LPXN, MLLT1, NDUFB9, TEP1, PTGR1, CISD1, RPL6, UHRF1, LTBP2, MCM6, TBXAS1, VWF, NDUFS1, KIF2C, RRM2, STEAP3, DCBLD2, NDUFS5, ITGA3, CDCP1, CTNNA1, GPAT3, NDUFA11, POLA1, EPHX1, KIF11, CALR, DLGAP5, SYNRG, CRELD1, CDH5, NDUFS6, TIMM13, MKI67, NOS3, TIMM10, TPX2, CUTC, ANLN, KPNA2, LOXL2, EP400, HSPA1B, DHFR
